Paper: PMC11840942
Gene lists read by software from the paper's tables and supplementary files (Rummagene). Names were converted to human gene symbols, whatever the organism studied; row order is not kept.

Column: main.nxml-Table_2-Gene
Genes (8): COL4A1 SNAI2 ZEB2 MT-CO2 IL10 MMP9 SUMO2 CDH2

Column: main.nxml-Table_3-Gene
Genes (10): SNAI2 S100A4 KIFC1 TPX2 TWIST2 TGFB1 MMP2 DSG3 ITGB1 EGF

Column: main.nxml-Table_4-Gene
Genes (13): VEGFA SUMO2 KIFC1 CDH1 TWIST2 VIM SNAI1 IL10 ZEB2 CTNNB1 TGFB1 SNAI2 MUC1
